Paper: PMC12540990
Gene lists read by software from the paper's tables and supplementary files (Rummagene). Names were converted to human gene symbols, whatever the organism studied; row order is not kept.

Column: 41598_2025_20696_MOESM1_ESM.pdf-0-Target
Genes (14): BARD1 RAD50 XRCC4 GAPDH PRMT5 RAD51 BRCA1 ATM PALB2 NHEJ1 LIG4 NBN BRCA2 MRE11
